Paper: PMC4749368
Gene lists read by software from the paper's tables and supplementary files (Rummagene). Names were converted to human gene symbols, whatever the organism studied; row order is not kept.

Column: jcav07p0467.nxml--Molecular_Function
Caption: Fig. **1**  Summary of differentially expressed genes associated with Cell Motility (GO: 0048870) and showed positive associations to cancer invasiveness and metastasis in the transcriptome of urothelial carcinoma of urinary bladder (GSE31684)CALD1SPOCK1SCG2IGF1CEECAM1
Genes (5): CALD1 CERCAM IGF1 SCG2 SPOCK1
